Paper: PMC7081221
Gene lists read by software from the paper's tables and supplementary files (Rummagene). Names were converted to human gene symbols, whatever the organism studied; row order is not kept.

Column: 41598_2020_Article_60810.nxml--Genes
Caption: such as: single fertilization, acrosome reaction, steroid biosynthesis, and female pregnancy, amongst others (Fig. **3**)  Biological function of differentially expressed genes (Up & Down regulated) in sperm-free groups among the entire female genital tract of the sowGAPDHATMIsthIFN-alpha9ProxEndomPRLRBCL6CDKN2DG6PC2KRASPRKAB1ANAPC13HDAC2COL5A3CSF3TSC2CHST7CHST3CHST12DSEE2F3STAG2FGFR1PPP2R5D
Genes (21): ANAPC13 ATM BCL6 CDKN2D CHST12 CHST3 CHST7 COL5A3 CSF3 DSE E2F3 FGFR1 G6PC2 GAPDH HDAC2 KRAS PPP2R5D PRKAB1 PRLR STAG2 TSC2
